Paper: PMC13505149
Source: Rummagene, which extracts columns of genes from supplementary tables. Genes are given as human symbols even where the study used another organism, and not in the table's order.

Column: 13073_2026_1696_MOESM7_ESM.xlsx-pQTL_overlap-Unnamed_5
Genes (251): ADAMTS15, ADGRD1, ADGRG2, APOL1, ARHGEF10, ART3, ATG4A, BAG3, BCAM, BCL2L11, BDNF, BECN1, BGLAP, BGN, BID, BMP6, BPIFB2, C1QTNF1, C2CD2L, C9, CA4, CALCA, CBLIF, CBLN4, CD1C, CD248, CD300LG, CD5, CD5L, CD6, CD70, CD74, CDH2, CDHR1, CDSN, CEACAM19, CEACAM8, CFC1, CHCHD6, CHGA, CLEC10A, CLEC11A, CLEC4C, CNTN1, CNTN2, CNTN3, COL18A1, COL4A1, CPA1, CPVL, CRH, CRNN, CRYGD, CTSE, CTSV, DCBLD2, DMP1, DNER, DPEP1, DPP10, DPP4, DSG3, EGFL7, EGFLAM, ENDOU, ENTPD2, ERMAP, EZR, F11, FABP9, FAM3C, FASLG, FCGR2B, FCRLB, FGFBP1, FNDC1, GADD45GIP1, GAL, GATD3, GDF2, GDNF, GFAP, GFER, GFRA3, GPR15LG, GRN, GZMA, HAGH, HBEGF, HEG1, HEPACAM2, HEXIM1, HGFAC, HS3ST3B1, HSPB6, ICAM4, ICOSLG, IDO1, IFI30, IFNL1, IGF1R, IGFBP3, IGFBP7, IL10, IL15, IL1R1, IL31RA, IL36G, IL6ST, INPP5J, INSR, ISM1, ITGA6, ITGAL, ITGAM, ITGB2, ITIH3, ITIH4, KEL, KIT, KLK14, KLK4, KLK7, KLK8, KLKB1, L3HYPDH, LACRT, LCAT, LECT2, LIFR, LONP1, LPL, LRG1, LRRC37A2, LTA4H, LY6D, LYPD3, MAMDC2, MANSC1, MATN3, MECR, MELTF, MEP1B, MEPE, MLN, MRPL58, MSLN, MUC16, MYDGF, MYOM2, NCAM2, NELL1, NELL2, NFASC, NGRN, NHERF2, NME3, NPDC1, NPTX1, NPY, NRP2, OLFM4, OMD, OSMR, PAG1, PCDH7, PDGFC, PENK, PGLYRP1, PGLYRP2, PILRA, PILRB, PINLYP, PKD1, PLA2G15, PLAT, PLB1, PLIN3, PLXDC1, PM20D1, PNLIPRP1, PODXL2, POF1B, PRG2, PRG3, PSAPL1, PSG1, PSPN, PTPRS, PTX3, PYDC1, PYY, RAB11FIP3, RAB6A, ROBO1, RTBDN, S100A11, SBSN, SCG3, SCGB1A1, SDC4, SEMA3F, SEMA3G, SEPTIN9, SERPINA5, SERPINI1, SERPINI2, SEZ6L, SEZ6L2, SFRP1, SFRP4, SFTPD, SIGLEC6, SIT1, SKAP1, SLC16A1, SLC4A1, SLITRK2, SLURP1, SNAP25, SOD2, SORCS2, SOST, SPINK2, SPINT2, SPP1, SPRR3, SULT2A1, TACSTD2, TCTN3, TDRKH, TFPI2, TFRC, TGFBR3, TK1, TLR3, TNFRSF17, TNFSF13, TOP1, TOR1AIP1, TPSAB1, TPSD1, TREH, TSHB, TXNDC15, UXS1, VEGFD, WAS, WFDC12, WFIKKN1, WIF1

Column: 13073_2026_1696_MOESM11_ESM.xlsx-Cluster_1-Protein_A
Genes (16): ACY3, ATP1B3, B3GAT3, C1GALT1C1, CASQ2, CPTP, CSRP3, ENPEP, HMGCS1, LILRA4, RTKN2, SAT1, TPM3, TRPV3, VSIG10L, ZCCHC8

Column: 13073_2026_1696_MOESM11_ESM.xlsx-Cluster_1-Protein_B
Genes (10): AK2, ARF6, BCL2L1, CIRBP, EIF4G1, FKBP1B, GCC1, GIPC3, NFU1, TIMM8A

Column: 13073_2026_1696_MOESM11_ESM.xlsx-Cluster_2-Protein_A
Genes (9): CSDE1, EIF4E, EVI5, FRMD4B, MTDH, NFKB1, NFX1, RAB33A, VAMP8

Column: 13073_2026_1696_MOESM11_ESM.xlsx-Cluster_2-Protein_B
Genes (16): ADAMTS13, ANGPT2, CD244, CD300E, CLMP, DKK3, EDA2R, FLT3LG, FOLR2, GFRA1, KLRB1, KLRD1, LILRB1, LMNB2, ROBO2, SMOC1

Column: 13073_2026_1696_MOESM11_ESM.xlsx-Cluster_3-Protein_A
Genes (17): ABCA2, ATP1B2, BMAL1, C1GALT1C1, CSF2, FDX2, GAMT, GBP6, HADH, KRT17, MAP1LC3B2, MRPL24, NECAP2, NFYA, NXPE4, SART1, TPR

Column: 13073_2026_1696_MOESM11_ESM.xlsx-Cluster_3-Protein_B
Genes (12): AIDA, BATF, CABP2, CGN, CRTAP, DUSP29, ERC2, KCNH2, MFAP3L, OSTN, PFDN6, SCT

Column: 13073_2026_1696_MOESM11_ESM.xlsx-Cluster_4-Protein_A
Genes (12): ABHD14B, ASAH2, ASGR1, CRIP2, CX3CL1, DPEP1, FRZB, GPA33, IQGAP2, MASP1, PVR, ULBP2

Column: 13073_2026_1696_MOESM11_ESM.xlsx-Cluster_4-Protein_B
Genes (15): BAG4, CA8, DBN1, DGKA, FGF3, HS6ST2, LRIG3, MRPS16, NECTIN1, NEDD9, S100A13, SSBP1, TERF1, UNC5D, ZBP1

Column: 13073_2026_1696_MOESM11_ESM.xlsx-Cluster_5-Protein_A
Genes (15): ADAMTS1, CEMIP2, CLEC12A, CPOX, FGF6, IL31RA, NXPH3, PRSS22, S100A13, SSBP1, TGFBR1, TLR1, TLR4, TPSG1, UNC5D

Column: 13073_2026_1696_MOESM11_ESM.xlsx-Cluster_5-Protein_B
Genes (14): ACSL1, ATP1B3, CASQ2, CBX2, CD2, CEP112, EIF5, GAMT, HIP1, IFNW1, KRT6C, NUP50, NXPE4, PRKD2
